Gene lists read by software from the paper's tables and supplementary files (Rummagene). Names were converted to human gene symbols, whatever the organism studied; row order is not kept.

Genes (7): PGF, EGF, VEGFD, FGF2, IL6, FLT1, FASLG
Column: v1.xml-Table_5-Unnamed_0

Paper: PMC6191357
